Paper: PMC12078710
Source: Rummagene, which extracts columns of genes from supplementary tables. Genes are given as human symbols even where the study used another organism, and not in the table's order.

Column: 41598_2025_1007_MOESM1_ESM.xlsx-Table_2B-Locus
Genes (9): MT-ND4, MT-ND3, MT-ND5, MT-ATP6, MT-CO3, MT-ND4L, MT-ND6, MT-CO1, MT-ND2

Column: 41598_2025_1007_MOESM1_ESM.xlsx-Table_2C-Genes; 41598_2025_1007_MOESM1_ESM.xlsx-Table_2C-SYMBOL; 41598_2025_1007_MOESM1_ESM.xlsx-Table_2D-GENE
Genes (29): TTN, ETFB, RYR2, RBM20, TNNT2, KCNJ2, ACAD9, TBX5, PCCA, AGL, PLEC, TSFM, DMD, ALMS1, TNNC1, LARGE2, TRDN, MYL3, LAMA2, MYH7, BAG3, DSP, CTNNA3, SLC22A5, DTNA, ABCC6, VPS13A, FOXRED1, JPH2

Column: 41598_2025_1007_MOESM2_ESM.xlsx-Table_1B-Locus
Genes (10): MT-ND5, MT-ND3, MT-ND2, MT-ATP8, MT-ND1, MT-ND6, C2, MT-ND4L, MT-ATP6, MT-ND4

Column: 41598_2025_1007_MOESM2_ESM.xlsx-Table_1C-Gene
Genes (106): KRAS, MAP2K2, MYH6, TMEM43, HFE, CBLB, LMNA, VPS13A, SCNN1G, DOLK, MAP2K1, GFM1, SGCG, FHL1, GUSB, CTNNA3, GBE1, ACAD9, TNNI3K, TTN, DSP, GAA, ELAC2, SPRED1, RAF1, NF1, MYL2, MYPN, DSG2, BAG3, FLNC, TPM1, FOXRED1, ETFB, MLYCD, MYL3, XKR4, SGCA, CALR3, TNNC1, ABCC6, TSFM, LARGE2, PTPN11, ACTA1, SLC22A5, ETFA, DMD, PCCB, CAPN3, JUP, LARGE1, SGCD, DSC2, SCNN1B, SCN5A, AGL, CBLIF, RYR2, DSPP, VCL, RBM20, PCCA, JPH2, CALM3, CASQ2, MYOT, BRAF, TBX5, DBH, DNAJC19, CALM1, ABCC9, MYH7, DTNA, TNNT2, AGK, TMEM70, LAMP2, CBL, DYSF, CSRP3, ALMS1, SDHA, NEXN, TBX20, ANO5, CRYAB, LAMA2, HCN4, PLEC, GATAD1, SOS1, FKTN, TCAP, ANK2, ACTN2, HADHA, LDB3, ETFDH, FKRP, KCNJ2, NDUFAF2, GLB1, TRDN, MYBPC3

Column: 41598_2025_1007_MOESM2_ESM.xlsx-Table_1D-Genes
Genes (132): NDUFAF2, VCL, MAP2K1, GLA, FLNC, JUP, NEXN, MYL2, SLC22A5, CSRP3, RYR2, DMD, SHOC2, DSC2, APOA1, LAMP2, SCNN1B, FXN, TBX20, HAND1, MYPN, LARGE1, LDB3, SGCB, PCCB, CALR3, FKRP, CALM3, GBE1, TTR, SDHA, MYBPC3, ELAC2, VCP, CTNNA3, KRAS, GFM1, PTPN11, COX15, TCAP, TSFM, KCNJ2, EMD, LAMA2, MYL3, JPH2, DTNA, HADHA, DSG2, TMEM70, ACADVL, GLB1, PLEC, TNNC1, HRAS, MTO1, DBH, LMNA, MYOT, ETFDH, TRDN, TNNI3, SGCD, SCN5A, AGL, VPS13A, NF1, TNNT2, GUSB, MYH7, SCO2, ACTC1, GAA, TNNI3K, RAF1, DNAJC19, PKP2, ACTA1, PLN, MAP2K2, CASQ2, GATA6, SPRED1, PNPLA2, DOLK, ETFB, NRAS, HFE, SLC25A20, TGFB3, ABCC9, ANO5, TMEM43, ACTN2, TPM1, CAPN3, GATAD1, BAG3, TRIM32, ETFA, TAB2, FHL1, SCNN1G, CPT2, PCCA, SGCG, FKTN, XK, MLYCD, CALM1, ABCC6, SOS1, AARS2, CBL, DES, FOXRED1, TECRL, AGK, RBM20, SLC25A4, ACAD9, TBX5, CRYAB, DSP, SGCA, TTN, DYSF, BRAF, ANK2, ALMS1, HCN4, MYH6

Column: 41598_2025_1007_MOESM2_ESM.xlsx-Table_1D-Gene_Stable_ID
Genes (132): DBH, CBL, TAB2, FHL1, MYBPC3, TNNI3K, VPS13A, SCN5A, BRAF, TBX5, TRIM32, TPM1, PCCA, DOLK, JUP, ETFA, FLNC, MAP2K2, SHOC2, TRDN, SGCD, PKP2, DSC2, KCNJ2, TAFAZZIN, NRAS, SLC25A4, SGCB, PCCB, MLYCD, MYOT, TBX20, MYL2, VCP, DTNA, DSP, ANO5, TECRL, RBM20, AARS2, TNNC1, HADHA, RYR2, ABCC9, SOS1, TMEM70, HCN4, CAPN3, CPT2, GUSB, ALMS1, SCO2, SGCA, GFM1, SLC22A5, DYSF, EMD, CALM3, CALM1, ANK2, TMEM43, TGFB3, APOA1, DMD, CASQ2, PNPLA2, HAND1, FXN, PLEC, TTR, NF1, HFE, DNAJC19, GLB1, FKRP, MAP2K1, SELENON, SGCG, ACTC1, TTN, VCL, GBE1, PLN, FOXRED1, MYPN, FKTN, NEXN, TNNT2, TSFM, COX15, NDUFAF2, LDB3, DSG2, LARGE1, MYH7, SPRED1, XK, ETFB, SCNN1B, CTNNA3, AGL, LMNA, MYL3, CALR3, GLA, ACTA1, SLC25A20, MYH6, CRYAB, GATAD1, ACTN2, SDHA, JPH2, SCNN1G, BAG3, AGK, DES, ETFDH, TCAP, RAF1, GATA6, ACAD9, CRPPA, KRAS, LAMA2, ACADVL, PTPN11, ELAC2, CSRP3, MTO1, LAMP2, TNNI3
